Paper: PMC11077718
Source: Rummagene, which extracts columns of genes from supplementary tables. Genes are given as human symbols even where the study used another organism, and not in the table's order.

Column: 13046_2024_3060_MOESM7_ESM.docx-0-human_primers
Genes (20): B2M BCAP31 CALR CANX DHCR7 ERAP1 GAPDH HLA-A HLA-B HLA-C HRH1 MSMO1 NLRC5 PDIA3 SEC61B SEC61G SREBF2 TAP1 TAP2 TAPBP

Column: 13046_2024_3060_MOESM8_ESM.docx-0-Microarray
Genes (29): ACAT2 ACSS2 AKAP12 ALDOC AMDHD2 BEX2 BRI3 C1orf54 CD63 CLCN7 CLIP2 COXFA4L3 CTSA CXCL2 CYP51A1 DHCR24 DHCR7 EBP FDFT1 FDPS FGFR1 FLCN FNIP2 GDF15 GNPDA1 GPNMB HDAC11 HK2 HKDC1

Column: 13046_2024_3060_MOESM8_ESM.docx-0-Microarray_1
Genes (29): HMGCS1 HOXB9 HRK HS1BP3 ID2 IDI1 IRS2 ISG20 KCP KIF3C KLF6 LGALSL LY96 MAFF MAP1LC3B MCOLN3 MFGE8 MOSPD1 MROH1 MSMO1 MVD MXD1 NAGK NCR3LG1 NDRG1 NDRG4 NEURL3 NPC2 NT5DC4

Column: 13046_2024_3060_MOESM8_ESM.docx-0-Microarray_2
Genes (29): ORAI3 PDE4DIP PFKFB2 PKD1L2 PLCG2 PLEKHM1 PLEKHO1 PRXL2A PSAP RRAGC RRAGD RTN4R SAT2 SERPINA3 SH2D5 SHC2 SLC16A13 SLC30A3 SREBF2 TM4SF19 TMEM170B TOLLIP TP53INP1 TP53INP2 TPM1 TPP1 UAP1L1 UPP1 VAT1
